Paper: PMC10242934 (part 9 of 9)
Gene lists read by software from the paper's tables and supplementary files (Rummagene). Names were converted to human gene symbols, whatever the organism studied; row order is not kept.

Column: 12967_2023_4211_MOESM5_ESM.xlsx-Gene_signatures_sankey-Unnamed_8
Genes (228): ACTA2 ADGRG6 AHCY APCDD1L ARHGAP18 ARHGAP20 ARHGAP32 ARHGDIG ART3 ASMT ATIC B3GALT1 BCL11A BCL11B BCO1 BDKRB1 BOP1 BYSL BZW2 C15orf61 CABP7 CACNA2D4 CACNG3 CAMKV CCDC60 CCIN CCNG1 CCT3 CCT5 CDCA7 CDH7 CDH8 CDHR1 CES3 CHODL CHRNB4 CMSS1 CNBD1 CNGB3 COBL CPNE7 CRX CSMD3 CTCFL DAND5 DCAF4 DCT DENND1B DEPTOR DISC1 DLK1 DMD DPP7 DUSP10 DUSP7 EEF1D EGLN3 EIF3E EIF3M EIF4EBP1 EML1 ENPP2 ERICH3 EXOSC5 FASN FBL FBXO32 FGD5 FIGN FKBP5 FREM2 FRMPD2 FZD3 GABRA5 GAS2 GLB1L2 GLDN GLIPR2 GNB3 GPA33 GPATCH4 GRIK3 GSG1 GUCY1A2 H2AC13 H2BC17 HK2 HLX HMGA1 IGF2BP1 IL9R IMPDH2 IMPG2 ISL2 JAG2 JAZF1 JPH1 KCNH4 KCNQ3 KCNS2 KIRREL2 LAPTM4B LDHB LHX9 LMO1 LMO3 LOXL4 LRATD2 LRRC69 LRRTM2 LUM LY6E MAB21L2 MACIR MAP3K4 MRPL45 MTHFD2 MYC MYL1 MYLIP MYOT NAALAD2 NEFL NEFM NOB1 NOP16 NOP53 NOS2 NPM3 NPR3 NPTX1 NPW NXPH4 OR2T8 OR2W3 OSBPL6 PABPC1 PALMD PBK PBX1 PCARE PCDH10 PCK2 PCSK2 PDIA5 PDLIM1 PI15 PIWIL2 PLAC8L1 PLP2 PNPLA3 POLR3D POPDC3 POSTN POU5F1B PPEF1 PPP2R2B PRAME PROM1 PTDSS1 PUS7 PVR PYCR1 RASGRF2 RCC1 RCOR2 RD3 RERG RGS16 RGS6 RIMBP2 RIMS2 ROBO1 ROBO3 RPL12 RPL23 RPL29 RPL35 RPL36 RPLP1 RPP40 RPS12 RPS20 RPS24 RRAGD RRS1 SDC2 SDK2 SERPINF1 SH3RF1 SHMT2 SLC13A4 SLC17A6 SLC1A7 SLC38A5 SLC43A1 SLITRK1 SNTG1 SORCS2 SOX7 STC1 TAF4B TAL2 TBC1D23 TFAP2C THEM6 THSD7B TIAM2 TKT TMEM244 TOMM20 TOP1MT TPH1 TRAP1 TRIM58 TRIP10 TSHZ3 TUBB4A TULP1 UBXN8 USH2A UTP25 VRK2 WASF1 WWC1 XPO4 ZFP42 ZFPM2

Column: 12967_2023_4211_MOESM5_ESM.xlsx-Gene_signatures_sankey-Unnamed_9
Genes (243): ABCA4 ABCA7 ABCG4 ABI3BP ABTB3 ACADL ACOT11 ADAMTS9 ADGRV1 AIPL1 AKAP7 AKNA ANKRD33B ARR3 ASIC2 ATP1B1 ATP6V0D2 B3GALT2 B3GLCT BCL2L1 BET1 BMAL1 BNC2 BRINP3 BRMS1L BSPH1 C3 C7 CA10 CABP5 CACNG5 CADM1 CADM2 CALB1 CAMKK1 CAPN13 CARMIL1 CCDC85C CD9 CDK5R2 CDKL5 CEP170B CFAP144 CFAP57 CHRM5 CLK4 CLMN CLUL1 CNGA1 CNGA3 CNGB1 CNTN3 COBLL1 COX17 COX6B2 CPLX4 CPNE6 CRABP2 CRYBG3 CSRNP3 DAB1 DLGAP2 DNAL1 DOCK8 DPY19L1 DPYD DRC3 ELFN1 ELSPBP1 EOGT EPB41L2 ESYT3 ETNK2 ETV1 F5 FABP12 FAM117A FAM133A FAM169A FBXL13 FLACC1 FLRT3 FMN1 FRMD4B FRMPD1 FYB2 FZD1 GABRR3 GADD45A GALNT10 GK5 GLCCI1 GNAT1 GNB5 GNG13 GNGT1 GNGT2 GPC6 GPR160 GPR37 GPR61 GPR88 GRIK1 GSKIP GUCA1C HCN1 HCN2 HDAC9 HEATR5A HIF3A HMGN5 IDH1 IGF2BP3 IGSF11 IL1RAPL2 IMPDH1 IMPG1 IQGAP2 IQSEC1 IRX6 ITGA4 KANK1 KCNB1 KCNH6 KCNV2 KCTD6 KIAA0825 KLHL41 L3MBTL3 LGALSL LGR5 LIN7A LLGL2 LMOD1 LPCAT1 LRFN2 LRFN5 LRGUK LRIT1 LRIT2 LRP2 LRRC75A LRRTM4 LTBP1 LURAP1L MAP7 MDGA2 MFAP4 MPP4 MPPED2 MXRA5 MYO5B NDNF NEUROD4 NKAIN2 NR2E3 NRG1 ODF2L OLFM3 OR5AC2 P2RY1 PACSIN1 PARP12 PCDH15 PCDH9 PDC PDE6A PDE6B PDE6G PIK3R1 PIKFYVE PITPNM1 PLA2G4C PLCH2 PLXDC1 PLXNA4 PNCK PPEF2 PRICKLE2 PRKD3 PRMT8 PRUNE2 PTH2R RAB41 RAX2 RBKS RBP3 RCVRN RDH12 RDH8 REPS2 RHO RIMKLA ROM1 ROR2 RORA RP1 RS1 SAG SAMD12 SAMD15 SAMD7 SAXO6 SCD5 SEC14L2 SEC14L5 SHISAL1 SHROOM3 SIPA1L2 SLC24A1 SLC25A24 SLC27A6 SLC35F3 SLC38A3 SLC6A17 SLC8A1 SLITRK6 SNTB2 SPATS2L SST ST6GALNAC2 STOM SYTL4 TAFA4 TC2N TDRD7 TDRD9 TMEM176A TMEM176B TRAK2 TRIM36 TRPC7 TSPEAR TTC12 TTC8 TTLL5 VAMP1 VWA5A VWC2L WDR31 ZMAT4 ZNF214 ZNF385B

Column: 12967_2023_4211_MOESM5_ESM.xlsx-Gene_signatures_sankey-Unnamed_10
Genes (240): ABCD2 ABHD12B ACKR3 ACP3 ACTC1 ADAM12 ADAM19 ADAMTSL1 ADGRG1 ADGRG2 AIMP1 AK5 AKAP6 ALK ALPL AMHR2 APOL4 AQP3 ASB13 ASCL4 ATP6V1C2 ATP8A2 AXIN2 BAMBI BHLHE40 BMP4 C22orf31 CACHD1 CALHM2 CCBE1 CCDC148 CCDC68 CD226 CD82 CEMIP2 CES1 CHI3L1 CLDN11 CLYBL CMTM5 CNTN5 CNTNAP2 COL5A1 COL6A3 COLEC12 COLGALT2 CPNE9 CREB3L2 CRYZ CUBN CYB5R2 CYP4F12 DACT1 DBX1 DDR2 DKK1 DKK2 DKK4 DLX3 DMRT2 DNAH2 DSE EBF2 ECEL1 EMB EMID1 EML6 EMX2 EPHA3 EPHA4 ERN1 F10 FAT3 FBN1 FBXL7 FGF20 FGFR2 FJX1 FKBP10 FMOD FOXA1 FSTL4 FZD10 FZD7 GABRE GABRG3 GAD1 GALNT12 GALNT15 GALR1 GAP43 GJD2 GLT8D2 GPX8 GSN GXYLT2 HAND2 HECW1 HOXD10 HOXD8 IFT57 IHO1 IL20RA ITGA9 JAM2 KCNH5 KCNK17 LAMP5 LDLRAP1 LEF1 LGI2 LHX8 LIX1 LOXL1 LRIG3 LRP4 LRRC55 LRRTM1 MAF MAGEC3 MCTP2 MCUB MEIS1 MKX MMP2 MOB3B MSX2 MYO1B MYO7A NAV2 NECAB1 NET1 NKD1 NOTUM NPNT NRCAM NXPH3 ODAD2 ONECUT2 OSBPL3 OSR2 P4HA2 PAPSS1 PATJ PAX3 PCDH8 PCGF5 PCOLCE PCSK1 PCSK9 PDE11A PDGFA PDLIM4 PDZRN3 PGM5 PHLDB2 PIWIL4 PKP2 PLCB1 PLCD4 PLEKHF2 PLEKHH2 PLS3 PLTP PMAIP1 PMP22 PPP1R16B PRELID2 PRPH PRRX1 PSAT1 PTBP3 PTGS1 PTPRT PYGL QPRT RAI2 RASL11B RASSF3 RGL1 RNF43 ROBO2 RSPO1 RTTN RUNX2 S100A16 SCARA3 SEL1L3 SELENBP1 SGCD SGPP2 SHISA6 SHOX2 SLC1A3 SLC35D3 SLC44A5 SLC7A8 SLFN11 SLIT2 SOCS2 SORCS3 SP5 SPRY2 SPTLC3 SRD5A2 ST6GAL2 STUM SUSD1 SV2A SYK TBC1D30 TCF7 TENM2 TENM3 TEX47 TFAP2A TGFA TH TMEFF2 TMEM132C TMEM196 TMEM45A TMEM51 TNC TNFRSF11B TNFRSF19 TOM1L1 TPPP3 TRABD2A TRIL TTC6 VIM VWDE WIF1 WNT11 WNT16 ZIC2 ZIC5 ZNF804B ZNRF3

Column: 12967_2023_4211_MOESM5_ESM.xlsx-Gene_signatures_sankey-Unnamed_11
Genes (244): A4GALT ABCA6 ABCA8 ABCA9 ABCB4 ABLIM3 ABTB2 ACSS3 ACTN1 ADAMTS6 ADCY8 ADCYAP1 ALDH1A3 ANKRD6 APBA2 APOD ARHGEF26 ASPDH ASPN ATOH1 ATP2A3 ATP2B4 BARD1 BARHL2 BCHE BMP5 BNC1 BTG2 C1QL1 CA14 CALCB CCND1 CEP126 CFAP300 CHRNA5 CLDN1 CLVS2 CNR1 COL21A1 COL25A1 CPLX1 CRB1 CRIP2 CRLF1 CRTAC1 CSMD1 CXCR4 CYP3A5 CYYR1 DAGLA DCC DCDC1 DCN DDX60 DIO2 DMRTA1 DRD2 DSCAM ELAVL4 ESR2 ESRRB EXOC3L1 EYA1 FAR2 FAT1 FAXDC2 FGGY FUT9 GAB1 GABRA2 GASK1A GASK1B GBP1 GCM1 GCNT2 GLI1 GLP1R GLYATL1 GLYATL2 GNG3 GPR68 GPR78 GPR85 GPX7 GREB1L GRIA4 GRID1 GRIN2C GRK3 HAP1 HCAR1 HCAR2 HCAR3 HHIP HMGCLL1 HOXA2 HOXA3 HOXA7 HOXA9 HS3ST5 HYCC1 IGF2 IGFBP5 IGLON5 INKA2 INSM2 IRAK3 ITGBL1 ITIH2 KCNA3 KCNJ6 KCNT2 KIF21A KIF26A KIRREL1 KITLG KLHL4 L3MBTL4 LAP3 LHFPL2 LMO4 LRRK1 LYVE1 MAN2A1 MBOAT1 MC5R MDGA1 MET MGAT4C MICAL1 MIMS2 MMP16 MRAP2 MTMR7 MYLK2 MYO3A MYOCD MYRF NDP NDRG1 NDST3 NETO1 NFATC1 NGFR NID1 NKAIN4 NLGN1 NLGN4X NOX4 NRIP2 NTRK3 NUAK2 OGN OMD ONECUT1 OTX1 PABPC5 PAX6 PCNT PDE10A PDE1A PDE3A PDE5A PDLIM3 PDPN PGM1 PIRT PLCH1 PLCXD3 PLD2 PLEKHA6 PLXNC1 POPDC1 POU6F2 PPFIBP1 PPM1H PPP1R17 PPP2R2C PREX1 PREX2 PRIMA1 PRKD1 PRLR PSD3 PTCH1 PTCH2 PTGDS PTGIS PTX3 RAB33A RAB36 RARB RBMS3 RFTN2 RND3 RRH SBSPON SCN5A SELENOP SEPTIN10 SFRP1 SFRP4 SFRP5 SHROOM2 SLC14A1 SLC35D2 SLC44A3 SLC4A11 SLC4A8 SLC8B1 SLCO4C1 SNTG2 SOSTDC1 SOX13 SPEF2 SPHK1 SPNS2 SRGAP1 SRPX2 ST8SIA1 ST8SIA5 STMN4 SULT1C4 SYNPO2 SYT7 TBX18 TENT5A TEX15 TEX9 TFDP2 TGFB2 THRB TMEM144 TMEM229B TPM2 TRPS1 TSHZ2 TSPAN18 UBASH3B UNC13C VSTM4 WDR72 ZC3H12C ZNF516

Column: 12967_2023_4211_MOESM5_ESM.xlsx-Gene_signatures_sankey-Unnamed_12
Genes (241): ABCG1 ABCG2 ADAMTS16 ADAP2 ADCY4 ADD3 ADM ADRA1A AFAP1L2 AK4 ALOX5 ANGPTL4 ANK3 ANKRD18A ANKRD34C ANXA3 APOL6 ARFGEF3 ARG2 ARHGAP26 ARHGAP29 ARHGEF4 BDNF BIN1 C1QB CAMK4 CASQ1 CBLN1 CBLN3 CCDC184 CCKBR CCL2 CCM2L CCN2 CD209 CD53 CD84 CDH15 CDKL2 CERKL CFLAR CHRNB3 CHST9 CMTM7 CNTNAP1 CORO1A CORO6 CPLX2 CRYM CSGALNACT1 CXCL10 CXCL16 CYP26B1 DGKA DGKG DKK3 DNER DRAP1 EFNA2 EFNB2 EMP1 ENDOD1 EPHA1 EVA1C EVI2B F13A1 FA2H FAM163A FAM81B FARP1 FAT2 FBLN2 FBXW7 FCER1G FEZ1 FGF1 FGF19 FGF5 FIBIN FLI1 FLT3 FN1 FOS FXYD5 GABRA4 GABRA6 GADD45B GALNT5 GBX2 GEMIN7 GFOD2 GIMAP5 GLRX GNA15 GOT1 GPD1 GPNMB GRM4 HERC6 HES1 HPN HPX ICA1 ICAM1 ID2 IFITM2 IFITM3 IGFBP4 IGSF6 IL16 IL1R1 ITGB2 JAML KCNJ3 KCNK1 KCNK9 KIF26B KIRREL3 KLF9 KNDC1 KRTAP19-8 LAMA4 LAPTM5 LHFPL6 LMTK3 LNX1 LPAR1 LRP1B LRRTM3 LURAP1 LY96 LYZ MAP3K5 MAP6D1 MAPKBP1 MCTP1 ME1 MEGF10 MFSD2A MFSD6 MICAL2 MICAL3 MUC19 MX1 MYLK3 NAV3 NCF4 NDST4 NEIL1 NEUROD6 NOVA1 NPAS4 NRSN1 NRXN1 OPCML OPRM1 OPTN OSTF1 P2RY13 PAPSS2 PARD6A PARVG PDE4DIP PDGFB PGCKA1 PGF PHYHIP PKIB PKNOX2 PLA2G15 PLD5 PLEKHG1 PPARGC1A PPP1R15A PPP1R1C PPP2R5B PRKCE PRSS3 PTCHD1 PTK2B PTPRE PTPRJ PVALB RAB37 REEP2 REM2 RGCC RIMS1 RRAD SASH1 SAT1 SCN1B SCN2B SEMA5A SEPTIN4 SERPINB9 SFTPA2 SH2D3C SHANK2 SHISA4 SIDT1 SIGLEC1 SLC22A15 SLC35F4 SLC6A1 SLIT1 SLITRK2 SNCB SNTB1 SORL1 SOX5 SP100 SPARCL1 SPTSSB ST6GALNAC6 STARD5 STAT6 STK10 SYNGR3 SYT3 TACC1 TAFA5 TCP10L TFPI TLR4 TMEM71 TNN TRIM3 TSPAN1 TTC39B TYRO3 TYROBP USP53 VAV3 VEPH1 XAF1 ZBTB16 ZDHHC14 ZNF600 ZP2 ZYX

Column: 12967_2023_4211_MOESM5_ESM.xlsx-Gene_signatures_scRNA_seq-ICGC_DEG_x_vs_all
Genes (32): AQP1 ASTN2 CELF4 DISP3 DLGAP1 DNM1 FAM107A FBN3 GABBR2 GPR12 LGI1 LRRC38 MAPT MBP MPP3 MYT1L NEURL1 PDE4B PDE4D PLXNA2 RPH3A RREB1 SPOCK1 SPOCK2 ST18 SULF1 TANC2 TRIM9 UNC5D VAT1L WNK2 YPEL2

Column: 12967_2023_4211_MOESM5_ESM.xlsx-Gene_signatures_scRNA_seq-Unnamed_1
Genes (38): ART3 BIRC5 CAMKV CPNE7 EIF4EBP1 FOXG1 GABRA5 H1-5 H2AC13 H2AC7 H2BC11 H3C13 H3C14 H3C15 H3C4 HLX HMGA1 HTR1A LDHB LMO3 MAB21L2 MIF MYC NEFM NME1 NME1-NME2 NME2 NPTX1 NPW NXPH4 PALMD RAC3 RPL27 SLITRK1 SORBS2 SPX TAC1 UBE2T

Column: 12967_2023_4211_MOESM5_ESM.xlsx-Gene_signatures_scRNA_seq-Unnamed_2
Genes (41): A4GALT ADAMTS6 ALDH1A3 ANGPTL2 ATOH1 BOC COL25A1 CRLF1 CXCR4 CYYR1 EYA1 FOXS1 GAB1 GASK1B GLI1 GNG3 GPR68 GRIA4 HHIP ITIH1 KIF26A METRN MGP MICAL1 MRAP2 NDP NDST3 NGFR NRIP2 PDE5A PDLIM3 PDPN PIRT PPP2R2C PRLR ROBO2 SATB2 SFRP1 SHROOM2 SOX2 TGFB2

Column: 12967_2023_4211_MOESM5_ESM.xlsx-Gene_signatures_scRNA_seq-Unnamed_3
Genes (46): CA4 CACNA2D1 CDH18 CHGB CHRM3 CNTN1 CPNE4 CTTNBP2 DOK6 DYNC1I1 EDIL3 ENC1 EOMES EPHA8 ESRRG FSTL5 GRM8 H4C4 H4C6 IGSF21 KCNA5 KHDRBS2 LEMD1 LHX4 LINGO2 LMX1A MPP3 NEUROG1 NNAT OTX2 PEX5L PLPPR4 PRL PTPRO RALYL RPGRIP1 SAMD3 SEZ6 SGK1 SLC6A3 SNCAIP TBR1 TIGAR TMEM132B UNC119 UNC5D

Column: 12967_2023_4211_MOESM5_ESM.xlsx-Gene_signatures_scRNA_seq-Unnamed_4
Genes (38): ALDH1A3 ANGPTL2 ATOH1 BCL11A BOC COL1A1 COL1A2 COL3A1 CXCR4 EXOC3L1 FLNC GAB1 GASK1B GLI2 GREB1L GRIK3 HHIP IGF2 KIF26A KRT17 MDGA1 NDST3 NRIP2 PBX3 PCNT PDE5A PDLIM3 PLXND1 PPP2R2C PTCH1 ROBO1 ROBO2 RPS16 SATB2 SCG5 SEMA6A SFRP1 SHROOM2

Column: 12967_2023_4211_MOESM5_ESM.xlsx-Gene_signatures_scRNA_seq-Unnamed_5
Genes (42): ACKR3 ADAMTSL1 APCDD1 AXIN2 CDHR1 COL6A3 CRABP2 DKK2 DKK4 EMB EMX2 EPHA3 EPHA7 FZD10 GAD1 GALNT14 GALNT15 IFT57 LAMP5 LEF1 LRIG3 MMP2 NKD1 NKD2 NPS NTN5 P4HA2 PAX3 PDE11A PDLIM4 PGM5 PLCB1 RASL11B SHOX2 SP5 TMEM132C TMEM51 TNC TNFRSF19 TOGARAM2 WIF1 ZMAT4

Column: 12967_2023_4211_MOESM5_ESM.xlsx-Gene_signatures_scRNA_seq-Unnamed_8
Genes (41): A1BG CAMKV CPNE7 EIF4EBP1 GABRA5 H3C13 H3C14 H3C15 HLX HMGA1 LDHB LMO3 MAB21L2 MFAP4 MTHFD2 MYC NEFL NEFM NPM1 NPS NPW PALMD RPL12 RPL18A RPL22L1 RPL29 RPL39 RPLP0 RPS14 RPS15A RPS16 RPS17 RPS18 RPS2 RPS21 RPS3 RPS5 RPS7 SDC2 SPX ZFPM2

Column: 12967_2023_4211_MOESM5_ESM.xlsx-Gene_signatures_scRNA_seq-Unnamed_9
Genes (47): ALDH9A1 AMER2 ANKMY2 ANKRD12 ARL6IP1 BAG5 BARHL1 BPGM CCDC7 CCDC71L CCNG2 CITED2 CUL1 DDX31 ERLIN1 GTF3C4 HIPK1 INAFM2 JMY KDM7A LANCL2 LMX1A MACROH2A2 MAPK6 MARCKS MATCAP2 MEX3C MKRN1 MYBL1 MYRIP NNAT PKM PNPLA8 PNRC2 PPM1E PTBP2 RSBN1 SLC4A7 SMC3 SP4 TJP1 TULP4 USP1 ZIC1 ZNF436 ZNF608 ZNF800

Column: 12967_2023_4211_MOESM5_ESM.xlsx-Gene_signatures_scRNA_seq-MAGIC_DEG_x_vs_all
Genes (48): ASTN2 CA4 CDH18 CDH23 CHL1 CHN2 CHRM3 CPNE4 CTTNBP2 DISP3 EDIL3 EOMES FHDC1 GPR12 GRM8 HTR2C KCNA1 KCNA5 KHDRBS2 KL LEMD1 LGI1 LINGO2 LMX1A LRRC38 LRRC7 MPP3 NEUROG1 NWD2 OTX2 PEX5L PRL PROKR2 RALYL RBM24 RGS7BP RPGRIP1 RPH3A RSPO3 SH3GL3 SLC6A3 SNCAIP TES TMEM132B TRPC5 TRPM3 UNC5D ZNF804A

Column: 12967_2023_4211_MOESM5_ESM.xlsx-Gene_signatures_scRNA_seq-Unnamed_12
Genes (47): ADGRG6 ART3 CABP7 CACNA1G CAMKV CDHR1 DCT EYS FOXG1 FREM2 GABRA5 GABRG2 GLIPR2 GSG1 HLX IGF2BP1 IMPG2 KCNQ3 LHX9 LIN28B LMO3 MAB21L2 MYC NEFL NEFM NPR3 NXPH4 PALMD PIWIL2 PRAME PROM1 RGS6 ROBO3 SLC13A4 SLC1A7 SLC38A5 SLC6A5 SLITRK1 SORBS2 SYCP2L TBR1 TFAP2C TMEM244 TOP1MT TRIM58 TTR ZFPM2

Column: 12967_2023_4211_MOESM5_ESM.xlsx-Gene_signatures_scRNA_seq-Unnamed_13
Genes (49): ABCA4 AIPL1 ANO2 ARL4D CABP5 CACNA1G CACNA2D4 CADM2 CDHR1 CPLX4 DISC1 EPHA8 EYS FSTL5 GABRA5 GNAT1 GNB3 GSG1 IGF2BP3 IMPG2 LEMD1 LRP2 MAB21L2 MAK MPP4 NCOR2 NPR3 NRL PDE6G PDE6H PPP2R2B PRPH2 RASGRF2 RCVRN RD3 RP1 SAG SAMD3 SAMD7 SLC1A7 TAFA4 TDRD9 TMEM244 TTR TULP1 USH2A USP2 ZFHX4 ZNF385B

Column: 12967_2023_4211_MOESM5_ESM.xlsx-Gene_signatures_scRNA_seq-Unnamed_14
Genes (47): ABHD12B ADAMTSL1 ADGRG2 ALK AMHR2 CCDC3 CNGA3 COL6A3 CRABP2 DKK1 DKK2 DKK4 DLX3 EMX2 EPHA3 EPHA7 FOXA1 FREM2 FZD10 GABRG3 GAD1 GALNT14 GALNT15 GLT8D2 HOXD10 LAMP5 LEF1 LGR5 LRIG3 MYOT NKD1 NTN5 PAX3 PDE11A PGM5 RASL11B RSPO1 RUNX2 SHOX2 SLFN11 TMEM132C TMEM51 TNC TNFRSF19 TPH1 WIF1 ZNF804B

Column: 12967_2023_4211_MOESM5_ESM.xlsx-Gene_signatures_scRNA_seq-Unnamed_15
Genes (50): ADAMTS6 ALDH1A3 ANGPTL2 ATOH1 BMP5 BOC CFAP300 CLDN1 COL25A1 CRB1 CXCR4 CYYR1 DMRTA1 EYA1 GASK1B GLI2 GLYATL2 GPR85 GREB1L GRIA4 GRIK3 HCAR1 HHIP HOXA9 IRAK3 ITIH2 L3MBTL4 MRAP2 NDP NDST3 NRIP2 PDE3A PDE5A PDLIM3 PDPN PIRT POU3F2 POU6F2 PPP1R17 PPP2R2C PRLR RFTN2 ROBO2 SATB2 SFRP1 SFRP5 TEX15 TGFB2 TMEM131L TMEM144

Column: 12967_2023_4211_MOESM5_ESM.xlsx-Gene_signatures_scRNA_seq-Unnamed_16
Genes (50): ABLIM3 ALDH1A3 ATOH1 BOC CBLN1 CDH7 CNTN2 CSMD1 CYYR1 DOCK10 EBF2 EYA1 FAP FAT2 FEZ1 GASK1B GLI2 GNG3 GRIA4 GRIK2 GRIK3 HHIP IGF2 IRAK3 ITIH2 KCND2 KCNJ3 KCNK1 LRP1B MRAP2 NCALD NDP NDST3 NDST4 PBX3 PDE1A PDLIM3 PPP1R17 PPP2R2C PRLR ROBO2 RYR3 SATB2 SCG5 SFRP1 SPHKAP SYT1 TSPAN18 UNC5C ZIC2

Column: 12967_2023_4211_MOESM5_ESM.xlsx-Gene_signatures_scRNA_seq-MAGIC_DEG_x_vs_G3_4
Genes (50): AFF3 CACNA1A CAMK2N1 CELF5 CHL1 CNPY1 CNTN6 CTTNBP2 CXCL14 DISP3 DOK5 DYNC1I1 ELAVL3 EN2 EOMES EXPH5 FGF9 FHDC1 FRRS1L GFPT2 GPR12 GRIA2 GRM8 HTR2C KCNA1 KLHL13 LHX1 LMX1A LONRF2 LRRC4B NID2 PAX6 PDE1C PLXNC1 PTPN5 RALYL RBM24 RCAN3 RGS7BP RIPOR2 RPH3A SH3GL3 SLC24A2 SLC6A3 SLFN13 SNCAIP ST18 TRPM3 UNC5D ZNF521

Column: 12967_2023_4211_MOESM5_ESM.xlsx-Gene_signatures_scRNA_seq-Unnamed_19
Genes (46): ARHGDIG ART3 BCL11A CAMKV CDHR1 COBL DCT EIF3E FBXO32 FREM2 GABRA5 GLIPR2 GRIK3 HLX JPH1 KCNQ3 LAPTM4B LDHB LHX9 LMO3 MAB21L2 MTHFD2 MYC MYOT NEFL NEFM NPR3 PABPC1 PALMD PBX1 PCSK2 PDLIM1 PRAME PROM1 ROBO1 SDC2 SERPINF1 SLC13A4 SLC38A5 SLITRK1 TAF4B THSD7B TMEM131L TOP1MT VRK2 ZFPM2

Column: 12967_2023_4211_MOESM5_ESM.xlsx-Gene_signatures_scRNA_seq-Unnamed_20
Genes (50): ABCA4 ADGRV1 AIPL1 B3GLCT CABP5 CACNA2D4 CADM2 CDHR1 CNTN3 DISC1 EML1 GABRA5 GALNT14 GNAT1 GNGT1 GPC6 GSG1 IGF2BP3 IMPG2 KCNH6 LAPTM4B MAB21L2 MCF2L2 MFAP4 MPP4 NDNF NEFM NPR3 NRL PCDH9 PCK2 PCSK2 PRICKLE2 PSTPIP2 RASGRF2 RCVRN RD3 RP1 SAG SAMD7 SERPINF1 SLC1A7 SLC26A7 SLITRK6 TAFA4 TDRD9 TMEM244 TSHZ3 USH2A ZNF385B
